Gene lists read by software from the paper's tables and supplementary files (Rummagene). Names were converted to human gene symbols, whatever the organism studied; row order is not kept.

Genes (7): FANCF PPP1R12C VEGFA CFTR RUNX1 EMX1 ATP1A1
Column: supp_gr.255414.119_Supplemental_Tables.xlsx-S13_LMD9_targets-Target
Caption: Supplemental Material

Genes (5): ATP1A1 FANCF CFTR EMX1 RUNX1
Column: supp_gr.255414.119_Supplemental_Tables.xlsx-S15_CNRZ1066_targets-Target
Caption: Supplemental Material

Genes (5): RNF168 FANCF RUNX1 PPP1R12C ATG5
Column: supp_gr.255414.119_Supplemental_Tables.xlsx-S16_TH1477_targets-Target
Caption: Supplemental Material

Paper: PMC6961573
